Source: Rummagene, which extracts columns of genes from supplementary tables. Genes are given as human symbols even where the study used another organism, and not in the table's order.

Genes (15): ACVRL1, ABCA8, ANGPT2, ACKR3, ADGRA2, ADGRF5, ABI3BP, ADRA2A, ACKR1, ADCY4, ADH1B, ADGRL4, ADAM33, ANO2, AEBP1
Column: 44355_2024_7_MOESM1_ESM.pdf-0-A2M

Genes (15): C2CD4B, BMX, CASP12, C1QB, BGN, C11orf96, C7, C1S, CCDC3, DEPP1, C1QC, TCIM, C1QTNF5, CALCRL, C1QA
Column: 44355_2024_7_MOESM1_ESM.pdf-0-BCL6B

Genes (15): CRHBP, CLEC14A, COL15A1, CLDN5, CFH, CDH5, COX7A1, CPXM2, CLEC3B, COL1A2, COL14A1, COL3A1, COX4I2, CPA3, CLEC1A
Column: 44355_2024_7_MOESM1_ESM.pdf-0-CD93

Genes (15): ELN, ESAM, DPT, DCN, DAB2, EGFL7, ETS2, F13A1, ECM2, FAM107A, DYSF, ECSCR, ENG, FABP4, EMCN
Column: 44355_2024_7_MOESM1_ESM.pdf-0-CYYR1

Genes (15): GGT5, GJA4, GNA14, GUCY1A1, GSTM5, GGTA1, GPR4, GIMAP6, FMO2, FLT1, GIMAP8, GPIHBP1, GALNT15, FMOD, GJA5
Column: 44355_2024_7_MOESM1_ESM.pdf-0-FHL5

Genes (15): HTRA3, IGFBP7, LUM, LCN6, ISLR, IL33, JCAD, ITGA9, LMO2, KDR, LRRC32, ITGA8, LDB2, IRAK3, LTF
Column: 44355_2024_7_MOESM1_ESM.pdf-0-HSPB6

Genes (15): NOTCH4, MMRN1, PALMD, OMD, MYH11, OGN, MMRN2, MXRA5, NPR3, MSRB3, NPR1, MRC1, MYCT1, MYOC, IRAG1
Column: 44355_2024_7_MOESM1_ESM.pdf-0-MGP

Genes (15): RAPGEF3, PODN, PTPRB, PLSCR4, PDK4, POSTN, PECAM1, PLVAP, PEAR1, RAMP2, RAMP3, PREX2, RASIP1, RAI2, PRELP
Column: 44355_2024_7_MOESM1_ESM.pdf-0-PDGFRB

Genes (15): SCARF1, RNASE1, SLC24A3, SHANK3, SEMA3G, SOX17, SELE, ROBO4, SELP, SERPING1, SMOC2, SLCO2A1, CAVIN2, SHE, SHROOM4
Column: 44355_2024_7_MOESM1_ESM.pdf-0-RHOJ

Genes (15): TDRD10, DYNLT5, TEK, TPSB2, VSIG4, SYNPO2, VCAM1, TM4SF18, TPSAB1, TAL1, TNXB, VWF, TNS1, TIE1, THBD
Column: 44355_2024_7_MOESM1_ESM.pdf-0-SYNPO

Paper: PMC11459910
